Paper: PMC4671683 (part 3 of 5)
Gene lists read by software from the paper's tables and supplementary files (Rummagene). Names were converted to human gene symbols, whatever the organism studied; row order is not kept.

Column: pone.0144409.s010.xlsx-TotalRNA_RestvAct_DE_AS_Genes-AffyGene
Genes (856): SP140L, GABPB2, SETDB2, BRD10, KCNAB2, APH1A, MYO1G, NAP1L4, PWWP2A, MICAL1, RNF121, NAB1, PCED1B, BLTP1, ATM, RNF122, DCUN1D3, MTHFD2, ZNF655, VPS35L, NBEAL2, HACE1, PIGC, CPTP, IQCB1, ZNF213, IMMT, ADCY7, ZBED11, ODF2, SYTL3, EFL1, SPN, TANK, PARP15, ANKRD28, DTL, SEC31A, BAG1, ARL1, FARSB, CCM2, ARMC8, DARS1, RUNX3, CENPU, SLTM, IL18R1, ZMYM2, TNNT3, EVL, MCUB, LAMTOR1, SLC35F3, HDAC7, WDFY2, DOCK9, TRDMT1, SLC38A9, SURF4, REXO5, SFXN5, TFG, KLHL3, ECPAS, ERLIN2, ZSCAN16, TPM1, TPI1, ECI2, ZFAND6, EMSY, PTEN, ZBTB17, YPEL5, FLAD1, TRIM5, RBMXL1, MSL2, TCF25, PAM, TRAF3IP3, MPZL3, CKLF-CMTM1, ERI2, ACCS, F5, CALHM2, ZKSCAN3, NSD2, RUFY1, CXCR6, PARK7, LTO1, NR2C1, C3orf18, NOD2, IAH1, TARS1, SP100, COG3, HIVEP3, CDC42SE1, JARID2, CCDC88A, SLC35D2, ZC3H12C, WDR27, CDK11B, POT1, ACACB, USPL1, CLIP1, CYLD, ZKSCAN5, PABPC4, HDLBP, CLK4, GSKIP, RCAN3, RBPJ, TRIM26, GORASP1, FURIN, RRM2B, HSPA1L, GPR19, TNRC6A, SRI, SLC35G2, ZMIZ2, FDFT1, EXOSC2, LITAF, PLCB2, PSTPIP1, SZT2, TMEM175, CC2D1B, LYRM1, RABL2A, PKM, AKNA, ZDHHC20, QPRT, UROS, ARFIP1, AACS, FCHSD1, IRAK2, TMEM234, MARK2, SVBP, CSGALNACT2, SLC9D1, NCAPH, LSM2, MCRS1, ANKRD37, CLEC2D, DHRS12, PYM1, CTNNAL1, EIF2A, SH2B3, CARF, ITGAL, NDFIP2, C1RL, HERC3, PCBP4, KIF15, IL11RA, ANKLE2, LRRC8D, SLC67A2, DLEC1, MTHFD1L, LAPTM5, ARID5A, CEP55, PYHIN1, SRP72, ASB2, PKP4, HMGCL, PDLIM7, OXCT1, SLC50A1, ATXN7L1, TMEM106C, MDGA1, CLDND1, TMPO, ZNF592, USP37, CES4A, NIPA1, EZH2, AFDN, ZNF395, POC1B, IFITM1, RIPOR2, CDK10, SERPINB6, GPATCH2L, CFLAR, VAMP5, MARS1, TMEM260, IKBIP, RFTN1, LTAP1, SLC25A36, STK25, ARHGAP15, SMAD3, ANKMY1, CTDSPL2, VPS13B, DAXX, RB1CC1, ALDOA, PARP14, PCSK7, HDGF, BABAM2, MZT2A, RGS3, VPS26B, PIK3AP1, CCND3, COQ4, SDCBP, CD96, RASA3, IGSF9B, CSNK1G3, SLC43A3, SANBR, SLC35E2B, DGLUCY, RUNX2, RSU1, TAPBPL, RAB8B, ATXN7, BORA, MMS22L, ARMH3, PCNX2, EXOC2, LEF1, SCLT1, SLC30A9, RAB11FIP1, WASHC5, PSMA6, ABHD14A, PIK3CB, CRTC3, SPG7, MDC1, MBOAT1, CAMK2D, PDPR, MIX23, ICE1, CRYBG2, RACGAP1, GNG2, MCM9, PSME3IP1, ZBTB49, SAR1A, STAM, CMC2, COLQ, ACSL6, VEZT, STX6, MASTL, FANCI, CREM, NCOA1, PSMB5, EFR3A, PDK1, FBXO32, ASPM, ZNF282, CEP44, MECR, TMEM42, KNTC1, TUT7, GBA2, MLH1, BTN3A2, CCDC18, RAD54B, SEC13, FANCA, MTF2, AHRR, SNX19, NAP1L1, IL12RB2, VPS13A, CAMK2G, TMBIM6, ELL2, CDC42SE2, XPNPEP1, C2orf42, NEK9, HELQ, HGSNAT, NECAP2, CASP2, C1orf159, EPB41, PRKCQ, PDE7A, MAP4K4, CDKL1, SLC20A2, YPEL3, RAP1A, MRPS28, SCAP, DNA2, LUC7L, NUCB2, RNF170, AUH, L3HYPDH, KDM2A, PYROXD2, FANCD2, TARBP2, TM6SF1, TENT4A, USP54, SP140, ZFYVE28, BLOC1S6, VDR, CEP83, PHB2, GZMH, SLAMF1, TPCN2, LPCAT2, FYN, RC3H2, FYRD1, THOC3, ATP10A, GPR35, THEMIS, PIP5K1B, DIAPH3, C5orf34, NISCH, TMEM273, S1PR1, LIMA1, FBXO43, BTN3A1, MTURN, NDUFB2, SARAF, PLEKHG5, MICOS10, INPP4A, BANP, ZSCAN32, MTHFSD, VAMP8, ANKRD13D, TMEM14C, BATF3, RLF, NGLY1, CCDC66, VPS54, ACAP3, RGCC, ST3GAL3, EIF2AK4, FES, TNIP1, TAF1D, BARD1, DIAPH1, VPS13D, LZTS1, VTI1B, ERBIN, RAB27A, HAX1, GSK3B, CPM, S100A4, PRKACB, TRERF1, SGPL1, ECE1, TRIM14, TARS2, TTC13, NAA16, ZNF212, CAPN3, AP1G2, H2BC11, SLAMF6, BICDL1, GOLT1B, ALAS1, PLEKHA1, ARPC2, SLC6A6, ADHFE1, PPP2R5C, PSMA2, AKR1A1, PTP4A2, ANKHD1, MTERF4, CLHC1, SUPT3H, PRC1, DLGAP5, STK10, RCSD1, GIMAP2, CD82, IL2RA, PPOX, FOXP1, PDE6B, RNF19A, PPFIA4, PGM3, SYNE2, CCAR2, RALGAPA1, MYEF2, METTL1, CLASP1, THEMIS2, METTL22, TK2, SNAPC3, OXNAD1, LEPROTL1, SLC37A4, ARHGAP25, VGLL4, AGER, VDAC2, CRBN, PCNX1, MAK, WBP1, ZNF33B, PPWD1, CCT4, TIA1, KRAS, TTF1, CASKIN1, CUL7, MTSS1, SUN1, AMPD3, FRMD8, DNAH1, AGAP2, ITGAX, FBXW5, AGA, WHRN, UBXN7, ODF2L, TRAM1, SMC4, UCHL5, ACYP1, FNBP1, MAN2B2, PLSCR1, TTC14, RIPK1, PARP12, NCAPG, PHPT1, LRRFIP1, RPS6KA5, ZNF248, SLC25A29, VPS45, PREB, FBXO3, SARS1, UBP1, AGO2, PALLD, BUB1B, NSMCE4A, ITIH4, ASNS, CDKN3, TIAM2, IKZF1, HIF1A, MLXIP, SLC9A5, AHI1, LSM8, ACTR8, NLRC5, WARS1, MRPS2, ZMIZ1, CHFR, FBLN5, PTPN6, GAK, TRIM66, DCAF5, CREB3L2, MAX, NUSAP1, JAML, CHMP7, SIPA1L1, ORMDL1, NOP58, ABAT, ST8SIA4, DNAJC25, CHD1L, UBA7, PRKAR1B, PELO, RNF31, LAT2, PTPRC, RAB7A, THADA, CCDC142, RHEBL1, DENND2D, HLA-F, ATP13A3, ALOX5AP, CD3D, RAD51B, CMTM7, COG4, SEMA4F, FAM13B, AKAP13, NKTR, DENND4B, E2F3, TRIB1, NREP, SIK3, KMT5B, CAPRIN2, PTGER2, SNED1, ADD3, USP19, WIPI2, PBRM1, PPIL3, EHBP1L1, CAMK1, POC1B-GALNT4, RTKN2, CEP63, BRF1, DAD1, ANKRD10, ABTB1, ING4, KLHL24, PVRIG, SLC2A3, ARAP2, PILRB, DNHD1, N4BP2L2, GLIPR1, ETV7, CSK, SART3, CAVIN3, FANCG, HMGA1, PMF1, ANAPC7, TNFSF8, AGRN, TMEM9B, SGO1, AFG2B, WIPF1, HHLA2, SMAP2, DDB2, ZBTB40, ECT2, FAM111A, USP34, SNX17, PIK3CG, ESPL1, UGGT1, CAPN10, PGAP1, PXN, MAP2K1, MRPL37, TSPAN14, FRMD6, PKD2, DTX2, ATP6V1E2, THUMPD2, BCL2L11, SPAG1, UBXN2B, GLUD1, ATP8A1, ENO1, PDCD10, ATP2B4, RGS12, HMCES, NCAPD2, PARP9, ZFP62, RPS6KC1, XRRA1, PHYKPL, PPFIBP2, MROH1, SETMAR, PDP1, TMEM267, SPACDR, NMT2, EDEM1, TRIM52, POLE2, MLST8, P4HTM, GOLGA8B, GOPC, HNRNPD, ENTPD4, PEX2, FAM107B, ENO2, SLC41A2, ARHGDIB, WRNIP1, TDP1, BIRC6, HDAC4, COL6A3, CXCR5, SPATA13, NAGPA, CCNI, ATXN2L, DPP4, ITSN2, VPS52, FCSK, ITK, SRPK2, CENPH, ZNF786, INF2, F11R, PRDM2, KLHL42, CYREN, CASP8, RBM6, GNPAT, SNAP23, RANBP10, NDUFB8, SLC25A45, POGLUT1, TIGIT, YEATS2, EFCAB14, ARFGAP2, RAD51AP1, ACSF3, TSC22D1, MICAL2, FDPS, MTFR2, NDC1, ITGB3BP, SIGIRR, KRT7, ADAT2, MEGF6, GLYCTK, MTR, MAPKAPK3, GDAP2, RNASEH2B, LAYN, SFMBT1, CNOT9, GZMB, HAUS4, PSME2, CYBA, NUB1, CERT1, ERAP1, ATP8B4, ITGB7, CD8A, SERINC5, CD72, CORO1A, ZNF862, HMOX2, DHRS4L2, IFT80, KLHDC1, NEDD1, TC2N, CYB561A3, DESI2, MCTP2, COQ10A, BDH1, P4HA2, SLC35B3, TNIP3, CENPK, RBM5, GPR180, TM9SF1, TUBA4A, FHOD1, TCP11L2, DPH5, INO80E, SIDT1, YARS1, CD44, TMEM33, GON4L, STIM1, MAEA, ZNF189, NASP, MED22, LY96, DNAJC14, PFKM, VHL, BCL11B, PTPN18, ACAD8, INSIG2, ZBTB43, ITFG2, PCNP, ZAP70, WFS1, BATF, SLU7, NCOA4, KDM2B, CDCA7, HEMK1, SEC23A, CANX, CLNS1A, CALU, CLPTM1L, TRIM56, GGCT, PTPN4, GPR171, SCMH1, CHEK1, FBH1, PITPNM2, TMEM129, PARP8, SHOC2, TMEM123, ULK3, CERS5, GPR65, CD53, JMJD7, MIB2, C9orf78, SACS, TFRC, TMEM63A, MELK, MCOLN2, HERC6, MAGI1, SLC4A7, RNF38, HLA-C, SRSF4, HMBS, CTDSP1, RBL2, PPP1CA, NEK6, HSD11B1, ARHGEF7, ATP8B2, CCDC74A, ISG20, LZTS2, SLC66A3, CCDC180, DNASE1, ZUP1, LRP10, TGFBRAP1, ATAD3B, SINHCAF, KIF23, CTDSP2, P4HA1, CARMIL2, NCOR2, MAD1L1, CHRNA5, NABP1

Column: pone.0144409.s010.xlsx-TotalRNA_RestvAct_ASGenes-AffyGene; pone.0144409.s010.xlsx-TotalRNA_RestvAct_ASGenes-external_gene_ID; pone.0144409.s010.xlsx-TotalRNA_RestvAct_ASGenes-alternative_gene_ID; pone.0144409.s010.xlsx-TotalRNA_RestvAct_ASExons-Ensembl
Genes (2027): GABPB1, ZNF592, PFKFB4, KDM6B, CNOT9, PARP12, NAXD, USP35, ATP13A3, ARID5A, CEP250, ZKSCAN3, MRI1, IL18BP, ODF2L, ACADVL, SMIM19, NPHP3, CASP2, RECK, FMR1, KIAA1671, PYM1, LTN1, HSF4, CABIN1, RUFY1, STAT6, TAOK3, NTMT1, EWSR1, HDAC4, KMT5B, CREB1, SEPTIN2, GOLGA8B, RBM26, SLC35A3, RPS6KB2, CCDC66, XPNPEP1, GRK2, CKLF-CMTM1, PSMA6, IL12RB2, RBM39, TPRG1, SFXN2, SLC35F3, GON4L, AGO2, DGUOK, GSKIP, MAGI1, COLQ, JMJD7, ESPL1, MTR, CCNI, MAGED1, CDK10, CMC1, PPWD1, SAP30BP, ZNF584, LAMTOR4, CD72, ITGAL, PHOSPHO2, CEP128, ATXN7, CWF19L2, MELK, RER1, FOXN3, KLHL22, ATP5IF1, PSTPIP1, CDKN3, MTF2, NRN1, AURKA, ARFGAP2, TTC14, REXO2, ABI1, ACSL4, ZNF599, HACL2, ZAP70, FAM219B, MICAL1, LENG8, RERE, RBPJ, EIF2A, CCDC90B, SLFN12L, ZMIZ1, PITPNA, ARL16, TBC1D5, ATP5PB, KIAA0586, FURIN, TRPC4AP, POMGNT1, PDK3, FAM204A, RANBP10, LINS1, USP37, INSIG2, CEP43, SPART, RPS6KA5, PIK3CB, CAMK1, CLPTM1L, ZBTB43, ZBTB7A, ATP8B4, SMUG1, UBE2J2, TMEM123, TSPOAP1, NAGPA, GOLGA4, EIF4G2, GABPB2, WASHC4, ZNF446, ECE1, PRRC2C, FANCD2, SGO1, PDXDC1, SNRNP70, MAPK8IP3, JARID2, MAP4K1, ERI2, COASY, ARIH2, SH3YL1, PICK1, COPZ1, BTN2A2, RGS19, ATP6V1E2, TOX2, TRIM5, PPM1N, NAA16, ASCC2, TMPRSS13, SH3BP2, CDKN2D, DCAF5, HDGF, IFT25, RABL2A, CMTM7, ACOX3, RRM2B, TMEM69, BATF, HAUS4, TGFB1, DAPP1, HACL1, RBM33, TM7SF3, TAB2, RFFL, ANKRD36B, GCH1, TMCO4, RBM14, WIPF1, ISG20L2, MVB12A, MUC20, GALK2, TGIF1, ATF7IP, OXSR1, NFKBIZ, BTBD2, PXN, AMMECR1L, TESPA1, MTERF4, DESI2, ANKRD13D, ZNF800, CRBN, FAM13B, IKZF1, DCTD, PDXK, ZNF638, GSS, POC1B, ARMC6, JADE1, ZNF449, MROH1, GPN2, PBRM1, FLAD1, WDFY2, USP34, RALGAPB, TCF25, TENT4A, SKP2, TGFBRAP1, YIPF1, BACH2, UBE2D3, BPTF, GPR19, HSD11B1, POLR3C, RBCK1, SIL1, UBE2V1, LRRC8D, MARK2, MTURN, ELF1, CD53, ACSF3, MUTYH, IQCB1, FAM193B, RSF1, RUNX2, TRIM39, PRR5L, FHIP1B, PRDM1, CCDC59, RIC8B, ZNF611, NCAPH, PTCD2, CDK12, SMAD4, MTSS1, PSD4, HIVEP2, RNF207, ISG20, SPATA13, RNFT1, WDR1, PCBP2, LAIR1, UQCRH, TAF4B, ADHFE1, LPCAT2, PDE4DIP, LUC7L, SGSM3, PTPRC, DZIP3, ARL13B, AGAP2, UBR1, TSC22D2, NFIC, SLC66A3, ACSS2, DCXR, PPM1A, EIF3C, ARRDC2, MAPDA, PCNP, EXD3, ELL2, NT5C2, TMEM94, HENMT1, HINT1, COX4I1, UPF3A, NSMCE4A, ZBTB49, CAP1, LRRFIP1, PKP4, ANKLE2, WASHC5, PYROXD2, CD6, KLRC1, EME1, LONP2, MRM3, FBXO43, MITD1, RARG, MBTPS2, ATOX1, KCTD7, SLC14A1, C2CD5, RNF8, MED15, ITK, ANKFY1, STAM, UBA3, INTS6L, RSPRY1, TSLIG1, NCAPG, MYO18A, SF1, AMPD3, PARVG, KDM4A, TMSB4X, FIRRM, LTA4H, ERCC6L2, NUMA1, CENPH, LPXN, SLC35B3, TSPAN14, ZNF263, ASAH2B, FCGRT, EMC8, CDC123, COQ4, B9D1, UVSSA, DNA2, ELOVL1, SDF2, NCOA2, VPS13D, PPP6R1, ZNF341, ODF2, TBCCD1, SAT2, AKAP8L, UGGT1, PACRGL, ELMO2, SLC50A1, TCP11L2, GFI1, CCNY, OXR1, ASNS, THAP6, ABHD16A, TRAF3IP3, KLF13, CAST, CELF2, MAD1L1, THYN1, SLC26A6, CPNE2, PSME2, SNED1, TMEM11, IAH1, CCND3, NR3C1, PPP4R3A, D2HGDH, ITGB2, MEMO1, ACTR8, ZNF212, RB1CC1, RNF32, MAP4, TRIM56, GGT1, FAM53B, NCAPD2, LZIC, CCDC88A, ATG4B, PDCD10, VDAC2, UBP1, SPIDR, CHD2, ELP6, ATP5PF, NAP1L4, TRA2B, ZNF133, L3HYPDH, ZNF395, THADA, SLC38A10, TRAPPC12, CFLAR, PILRB, VEGFA, FRMD8, RANBP3, TTC39B, OARD1, INF2, THEMIS2, MPZL3, RALGDS, YY1AP1, MED31, CSNK1D, NDUFV2, NARF, ENTR1, CHRNA5, YARS1, PCSK7, COPS7B, PSMD6, LRRFIP2, SPINDOC, PARG, PUS1, TUBG2, PCED1B, PRKAR1B, ANAPC16, GSDMB, FAM111A, MKLN1, MEGF6, MGAT1, AAK1, GOPC, DOCK9, PEX2, HNRNPUL1, EHBP1L1, ORC4, BRF1, BRD1, PIDD1, TMEM260, CSPP1, RHOT1, FTH1, NCOA1, AHCYL2, ZZZ3, CIBAR1, IKBIP, MAP3K4, SEL1L3, BUD31, APTX, SMARCD1, DNAH1, PHYKPL, FAHD2A, PHPT1, SUMF2, ZNF235, VEZT, MTG2, MSL2, GLUL, ANAPC7, CLASP1, DARS1, IFITM1, CD8A, PLXNB2, HDLBP, ZNF484, CHEK1, PABPC1L, CHLSN, RHOH, CAPN10, TMEM62, CCNL1, PTPRA, TPM4, CAMK1D, ARMC8, BUB1B, ASCC3, AHRR, NDFIP2, PTEN, DHRS4, INTS6, OBSCN, SFMBT1, TRPM7, TARBP2, RTN4, DOK2, ADARB1, FHIT, DTL, RPTOR, SIK3, TBCD, RAD51B, RAD51AP1, RALGAPA1, TSC22D1, MAPKAPK3, NUP50, EXOSC9, ANXA11, PCNT, OXCT1, RNF38, ZKSCAN5, ANK3, ARMH1, TMEM91, FUBP3, PKD2, NIPA2, THUMPD2, CPEB2, PARP9, ZBED11, GORASP1, HGSNAT, FOXN2, SKAP1, HIVEP3, FOCAD, TFDP1, INO80E, GPR180, TARS2, TMEM273, ATP5MC2, GPR137, GUK1, ZFYVE19, FUOM, SACS, PPP1R12A, CRYBG2, NFATC3, ENTREP3, ATP8B2, DEAF1, PDPR, TTF1, ITSN2, ATP2C1, GPALPP1, P2RX5, P4HA2, TAF1D, PAQR8, PAM, CYFIP2, SMCHD1, NSL1, KDM2A, CHID1, ATAT1, MBNL1, MRPL35, RGS12, SEMA4D, CBX7, CIB1, ST8SIA4, LRRC28, MDC1, VPS13A, SMARCAL1, HSD17B6, SCNN1D, MUC1, CDK11B, TIMM10B, SENP6, EIF5A, TIMMDC1, PSMA1, MAMLD1, IL32, EMILIN2, RSU1, ZNHIT1, PARP14, RUFY3, NSRP1, TRAP1, LYPLA1, PTPN2, GATAD2A, CAPN7, LST1, ANKHD1-EIF4EBP3, TPRA1, ESYT2, CA5B, FNBP1, C9orf78, AP1S2, SLC37A4, RTTN, GIGYF2, SMC4, SLC38A9, AGPAT4, COMMD10, BLOC1S5, ZNF248, CAPG, RBMXL1, EBP, CLSTN3, RNF121, CLN6, DNAJB6, DHX38, PABIR3, PRCP, NOP58, DGLUCY, EXT2, MAX, CLEC2D, INPP5B, TUBA4A, NRF1, MRPS28, HLA-F, TMEM9B, RFX3, MCF2L2, TPM1, USPL1, TMEM175, PTRH1, SKAP2, RAB8B, MYOM2, SEMA4F, ORMDL1, BBS12, LGALS9, HP1BP3, COP1, EMG1, TMEM116, PDE6B, CDC42SE1, TNFRSF1B, CCDC18, ZBTB17, DAP3, ZNF783, MMP24OS, SLC35E2B, SREBF2, ATXN7L2, TMEM161B, RYR1, CCDC138, SMIM7, MCRS1, SH2D3C, ZBTB35, PALLD, TRAF2, PARK7, RPAIN, IST1, DCUN1D4, NBEAL2, PNRC2, ITGB7, TMBIM4, APAF1, NTAN1, PXYLP1, ZSCAN32, IFT80, GGT7, CERS5, RPE, SLAMF1, FAN1, SEPTIN8, KAT6A, LCMT1, CNOT1, CIAO3, ZBTB40, ERBIN, YIF1B, ATP13A1, DGKD, MYEF2, PTPRE, ERCC1, SCRIB, DNAJB14, FBXO3, AKR1A1, MLH1, CCDC88C, VRK2, PANK4, RCSD1, ZNF207, PARP15, SLC7A6, MACF1, TMBIM1, RAPGEFL1, KIF23, ASB2, ZMYM2, TTC13, RALY, LSM2, TNIP1, MATK, GEN1, CEP63, MRPL52, SMAP2, CARM1, CCDC125, ENO1, VPS45, S1PR1, CTHRC1, LSM5, RABGGTB, IL11RA, TNFAIP8, PIH1D1, MED28, CAMK2D, INSL3, ABRAXAS2, ZNF586, MAN2B2, BRD10, RPAP3, GLT8D1, SLC35A2, MASTL, CAVIN3, RBM12, FANCG, RC3H2, ZWINT, WIPI2, TFRC, ETF1, ZNF518A, TAGLN2, AMZ2, PTCD3, WDR55, SSR2, NIPAL3, PTGER2, POLG, SUN1, ILK, PEX5, DIAPH3, MCFD2, TNIP3, ST3GAL3, WAC, EZH2, GM2A, ACAD10, DLGAP5, TMEM63B, SH3TC1, LRR1, NPEPPS, ASPM, NMT2, TC2N, MAML1, C3orf18, NFE2L1, SLC11A2, FANCI, ZDHHC20, PDE6G, GLUD1, PPP2R5C, FIS1, PPP2R5A, SERPINB6, GAK, CAMTA1, GLMN, EEF1D, GMFG, CPNE7, APOBEC3F, MICAL2, HCLS1, FBLN5, EZR, SINHCAF, PPIP5K1, GNLY, BDH1, SEC31B, CUL4A, SLC25A29, SLFN13, USP46, ZKSCAN1, MICOS10, PITPNB, RNMT, MYL6B, BRD9, HLA-C, IMPA1, CARD19, LRRC37B, ENO2, NABP1, TBC1D1, OGT, SELENOO, TMPO, CDV3, CCDC107, BSG, CD3D, INPP5A, NIF3L1, ARHGAP27, SGSH, AK6, CDC27, LRRC37A2, ZNF562, DAD1, CHD1L, SZT2, FAM221A, APPL2, POLL, DEDD2, CD96, GPR35, ARHGEF1, NEK7, FBXO28, PTPN4, FBLN7, LMF1, TPCN1, CCDC77, DELE1, GIMAP2, NUSAP1, DCUN1D3, MYO1G, OGA, CDCA7, INPP4B, RNASEH2B, UBA1, SYNGR2, ITFG2, FXYD5, HSD17B8, PIGO, AMPD2, SP140, CLIP1, PEX26, PSMA2, TRIP11, DLST, HMOX2, CRACR2A, PSME3IP1, RPS24, COPE, PSMC5, MTNAP1, SRSF10, CTDSP1, TMEM33, BABAM2, MFSD12, HERC6, NKTR, RGS10, SLC25A45, NEK6, XRRA1, GBP2, PAOX, THAP4, DNHD1, ACIN1, SLC35G2, ZC3H12C, TANK, EMP3, TIAL1, CDC25B, SRI, ARAP2, CENPV, CDC34, PISD, LZTS2, NDUFS6, KCNIP2, ACCS, IL18R1, JAKMIP1, METTL23, UBAC2, ADCY7, VTI1B, CLDND1, WSB1, ICE1, PNPLA6, CHD3, LAMP2, FNIP1, CYRIB, ZRANB1, MEGF8, SEMA6C, CHMP3, PIP5K1B, EIF2S2, BCL6, BLOC1S6, ADGRL1, BATF3, PHKA2, P4HA1, LMAN2L, PVRIG, SYNGAP1, RSKR, RAB27A, P4HTM, BCL2L1, RASA3, FAM76B, SEC13, ZFAND6, NSMCE1, CPTP, H2BC15, CD4, POMK, PLEKHG5, TMEM42, RELCH, DPY30, CUL1, NFKBIB, GPC2, EDEM1, HAX1, MGME1, SNAP23, PDCD4, COQ8B, RNF31, PVR, B4GALT3, DECR1, TMC6, WWC3, ZDHHC16, PTPN22, TEX264, ANKRD39, DOK5, C11orf58, WDR45, IL2RB, XRCC6, HUWE1, LIMS1, LYAR, MCRIP2, COA1, MTO1, POGLUT1, KRT7, P4HB, PREPL, CFDP1, ENTPD6, POMT1, DNAJC21, N4BP1, JAML, POLDIP3, IL2RA, VMP1, FBXL12, CD82, SNX19, BBLN, FOXRED2, LIMA1, AARS2, DTX2, S100A4, RNF14, SLC2A3, CYB561A3, ZNF189, TRIM69, GNAS, DNAJC25, CASKIN1, TMEM134, C1RL, GDPD5, SP140L, DNAJC8, MRPS2, STK10, KCNAB2, SMARCAD1, STK25, TK2, IGSF9B, PHF8, ZNF304, MMS19, MTHFSD, NAT1, LPIN2, TBC1D9B, SPN, CLHC1, ZMYM5, SBNO1, BST2, KCTD20, GOLGA8A, GPR137B, ANKRD36C, GLIPR1, ARHGEF2, POFUT2, AMBRA1, SLC43A3, DDX39A, SH2D1A, RGS3, TCEA3, ING4, PIK3CG, FAM209A, OSM, SLFN11, EFNA4-EFNA3, RIF1, XRCC3, PUS7L, SNX17, DHRS12, NOD2, CEP120, SRPK2, NAT9, BAZ1A, DYRK1A, USP54, AEBP2, CTBP1, TRABD2A, SRRM2, PORCN, HSPA8, CEP55, MAST1, DMTN, VPS29, ITIH4, EFCAB14, CCP110, MINDY2, TAPT1, PCNX1, PMS2, BECN1, SECISBP2, NUDCD3, RNF166, TSC22D4, CC2D1B, GLYCTK, ADGRE1, OSBPL3, GK, GGPS1, CTNNAL1, RRN3, OGFOD3, DNAJB2, HEMK1, ETFB, PITPNM2, ERP29, ZNF226, ZNF219, CHMP7, DIS3L2, FKBP7, GLS2, THEMIS, CPT1B, TAB1, PLPPR2, AHI1, TRIM38, GABPA, CDC42SE2, ISCU, ZSCAN16, CYBC1, PRKCQ, SIRT2, ZNF789, SGPL1, HMGXB4, QPRT, MTHFD2, DENND10, SLCO4A1, MCM9, ATG7, ZNF384, KLC1, CANX, BACC1, STX10, TMEM63A, NEK3, CARNMT1, MAEA, FLOT2, MECP2, MCU, SLC38A6, C6orf136, CCDC88B, CREM, PWWP3A, NACA, KRAS, PRORP, NFKBID, CALU, FAM24B, RCOR3, IGFLR1, AP1AR, HDAC8, ZNF83, TNFRSF6B, NUDT22, CD28, AGER, BORA, ADD1, TMEM165, GNG2, GCNT1, ADAMTSL5, TRIM73, DRAP1, SACM1L, TRMT2B, C19orf38, ASXL1, CCNT2, MTFR2, TMEM143, LRSAM1, MRPL14, TMBIM6, GCC2, ARHGEF7, ZNF644, PDIA5, ZNF354B, RFESD, ALG13, REXO5, VPS52, KNTC1, TATDN1, CRLS1, SLC25A13, PCBP4, RUNX3, SIKE1, ZIK1, ZNF875, TAF6, OSBPL8, GLS, ZNF282, LSM14B, PRR14, GPR171, PGS1, GNB1L, CTSB, UBE2E1, NFATC1, DNAJC7, BBIP1, MAPK12, SCMH1, R3HDM2, PLS3, SCAI, COPS3, RTKN2, FYCO1, PTPMT1, SLC25A36, UBAP1, GGCT, MFF, NDC1, TRAPPC11, LCOR, TTC7A, NBN, SPTAN1, UTS2, CENPK, LSP1, PCBP3, KLHL42, RPS15, ESCO1, DCAF1, AUH, ANKAR, ATAD3B, RASGRP1, REV1, H2BC11, ATAD5, SIGIRR, SRBD1, ACAD8, APH1A, CXorf65, TRIM66, MIX23, CYLD, ZNF775, NSMF, KANSL3, EPB41, ANKRD10, SIRAL2, MRPL23, NAB1, SLC4A7, RBBP7, NDUFS8, VGLL4, HTRA2, MAPKAP1, ZNF197, RPL37, FLCN, TUBGCP4, MIS12, ERV3-1, BCL11B, ZDHHC21, MAP4K4, NR2C1, SLU7, CNNM2, UBR4, LPCAT3, PSMD7, LUC7L2, BMAL2, NISCH, VHL, ARRB2, FPGS, CAPN3, LITAF, PRKACB, ARHGEF18, PMF1, XPNPEP3, ADRM1, LYRM1, GIN1, NFATC2, SERF2, WAPL, SDF4, GRK6, HOOK2, NUCB2, THOC3, DNAJC14, ZXDC, SEC24B, BCL2L11, PDE4A, SLC66A1, RNF122, CLNS1A, HPCAL1, PPA2, NT5M, POT1, MRM2, UCHL5, TRIM25, ABCC1, TRIM52, STX6, JTB, ARHGAP25, SAMD10, NEDD1, C2orf42, DDB2, CREB3L2, INPP5K, GZMB, DIP2A, ABCD4, ERAP1, MX2, PREB, DYNC2I1, MACROH2A1, NUP210, CD46, RBM4, TNFRSF14, LAMTOR1, ZNF655, MTHFD1L, SIPA1L1, CDC26, PPOX, DOCK2, CTDSPL2, TNFRSF11A, ARHGDIB, ARFGEF1, PRDM15, ISY1, METTL8, GLIPR2, RANGRF, MAN2A2, GPI, IQSEC1, ZNF256, OSBPL9, DDX50, PLEC, PLCB2, TCF3, KDM2B, RECQL, WARS1, NDUFC1, DMC1, CASP10, PLA2G6, TNFSF8, YWHAZ, RPS14, NEDD9, STK4, TBL1XR1, RIPOR2, PML, RAP1A, PSMB9, UBL7, SYTL3, ANKRD37, CHURC1-FNTB, CCM2, UPK1A, EVL, PIGC, TNNT3, CXCR3, NEIL1, PTPN18, FBXO32, NCOA7, SUB1, IP6K2, SNRNP48, TMCO1, BMI1, PYHIN1, UNKL, BCL2L13, AGO3, MAFF, TPR, BKGD, AFG2B, FOXP1, CASP8AP2, MCOLN2, ILF3, PLSCR1, SYNE2, KIAA0319L, GIT2, NT5C3A, BCS1L, NEK1, ATP2B4, ALDOA, DIAPH1, GOLGB1, PHB2, PLPP5, BLTP1, NGLY1, BIN1, ZNF786, ZFX, HMCES, ADPGK, SNAPC3, CLINT1, UROS, ARMC10, NLRC5, RALGAPA2, DUSP10, ARL6IP6, IFT27, COL18A1, PWWP2A, SEC24C, KRCC1, SPPL2B, HSPA1L, MRPL37, TANGO2, PLAGL1, NIPA1, SEPTIN9, HMBOX1, METTL1, TAPBPL, BTN3A2, MAPK8, MVP, PPP6R3, IKBKB, RCAN3, CACNA2D2, ADAT2, ACP5, TM6SF1, CES4A, LIMD2, APP, SYMPK, CERS4, ZNF682, MON2, SLC20A2, AHNAK, PIK3AP1, NAP1L1, SARAF, DHDDS, ATXN7L1, LMAN2, FRYL, OFD1, MAT2B, SETMAR, ADAR, TIMM9, RFXANK, YEATS2, USP30, TMEM87B, CD2, EXO5, FERMT3, ZNF544, EED, PCNX2, ITGB1BP1, PLD3, DOCK10, GLB1, SELENOF, MKNK1, PHF19, KDM5C, KBTBD4, PARP8, LRCH3, TIA1, ANKRD11, CAMK2G, AKNA, CUL7, MYL6, SVBP, RPS6KA2, TTC39C, NF1, TSEN2, POU2F2, MYO9A, RBBP4, PFKL, TMEM50B, LPAR2, ZNFX1, TNFAIP3, AACS, BCLAF1, FCHSD1, SMAD3, SAR1A, RAC2, NET1, SEC31A, SENP5, VDR, LCP1, RCAN1, TSNARE1, SMARCD3, RWDD1, MIS18BP1, MSMP, EIF3M, RBM10, PSME1, HNRNPD, TPCN2, RNASEK, SLC67A2, ARID5B, DPH5, OGG1, DNM1L, E2F3, TFDP2, ANKMY1, FYRD1, ZNF680, SATB1, FANCA, NCOR2, ARFIP1, TBC1D10C, SUPT3H, MAST4, MARCHF7, TRIM26, NDUFB5, ABHD17A, NDUFAF4, MLXIP, IL27RA, IRF3, ZNF213, SPHK2, LDLRAD4, PPP3CB, LEO1, NLRP1, NECAP2, METTL14, TNPO2, TMEM267, INTS8, CTNNB1, ANKHD1, NCALD, GSK3B, ADNP, WDR27, RBM5, CENPU, ZNF512B, ZNF846, MIB2, AFDN, USP53, MTA1, ABL1, MLST8, TRAPPC10, MAPKAPK5, LAT2, OTUD5, LETMD1, ARHGAP30, TEX30, WRNIP1, RIC1, PCMTD2, ZNF302, FGF11, ARMCX6, PTDSS2, PCSK4, ZNF780B, ALOX5AP, SUMO3, URGCP, TACC3, CKAP5, FAM135A, ACAP3, FAM120AOS, FNTA, RHBDF2, KRIT1, SMC1A, KCMF1, PCOLCE, NQO2, CCDC32, NOP9, ZNF41, FBXW5, PPIL3, CASP9, RCE1, TTLL3, APOL3, ZBTB25, ATXN2L, RNF34, LRRC8C, PI4KB, RMDN1, PHLPP2, ZSCAN30, KIAA1191, CEP44, TTC3, ALKBH3, ATM, BMP2K, STX8, UBASH3A, B2M, ENTPD4, ORC3, UBFD1, PXMP2, VTI1A, ALKBH1, BBS7, ATP8A1, SLC35H1, MTCP1, USP28, GET1, BFAR, ARHGAP32, PIGA, KGD4, CNOT8, ABLIM1, DCTN3, ECI2, PIGF, SUGP2, ST3GAL1, GOSR2, TUT7, ZFAND1, JPT1, HARS1, UNC13D, HHLA2, RBM41, ANKRD28, EHBP1, AKAP13, SETDB2, MPRIP, ZDHHC24, SEC23B, PGAP2, MECR, DLG3, N4BP2L2, LRBA, NR2C2AP, MGAT4B, TRIM59, STK40, ZNF37A, DHRS4L2, MMS22L, TIAM1, CD27, ANKRD12, CARMIL2, PKM, PLGRKT, RNF7, MAP2K3, ABTB1, FIP1L1, ZC3H11A, DDX39B, TFG, SEMA4B, CCDC57, SLC1A5, PLEKHA4, PDLIM7, ZKSCAN8, CCDC51, BCL2, NKAP, MFNG, LAS1L, ZDHHC7, ENOSF1, TUBGCP3, RABL2B, FAM107B, JKAMP, CYP2R1, R3HCC1L, SEC14L2, THUMPD3, PRC1, EFR3A, DUSP16, LIMK2, CTDSP2, BTN3A1, GNPAT, LY96, ARHGAP15, NFRKB, OLFM2, WDR25, KLHL7, MBIP, MTMR4, PHF3, RAB11FIP1, TRAPPC8, PDCD6, LRRC34, MBOAT1, LUC7L3, IMMP1L, SLC16A10, FYN, NREP, F5, RIPK1, PTPA, TRIB1, CORO1A, BRI3, RBM6, TOP3B, MAP2K1, RAPGEF2, WARS2, RBM25, ACBD4, KMT5C, HMBS, RPS3, MZT2A, ERLIN2, DMAC1, SLC9D1, COL6A3, CORO1B, RHOQ, CCDC7, DNASE1, PGM3, TMEM170A, C5orf34, CYREN, CALHM2, DHX30, PTK2B, RHOG, CARD8, KANSL1, ME3, MCTP2, SARS1, DNAAF5, FBH1, CAMKK2, RWDD3, TBC1D2B, ANKRD36, CDKL1, C1orf159, PICALM, UBOX5, TCAF2, ATP5MK, PRDM2, C14orf93, UBXN2B, NAA35, MIB1, GTPBP1, LPP, RABGAP1, LAPTM5, MOB3A, LTAP1, RLF, TAMM41, SHFL, RBL2, PDE7A, CD47, MROH6, GTF3C5, TASOR2, TPI1, CMTR1, SFPQ, NRDC, RAD54B, NADSYN1, AGRN, STAU2, SLTM, S100A6, RHEBL1, TMEM243, SETD9, BBS4, VPS33B, METTL21A, CRAT, MRPL55, CNTRL, GNAI2, CUZD1, TCTN1, PLEKHN1, SPEN, MTA3, EXOC2, SLC6A6, SRSF4, DNMT3A, MATR3, RNF19A, HDAC7, AP1G2, PPIL2, APOM, RNASET2, ARPC4, IMMT, CSGALNACT1, SH2B3, ZNF862, FDPS, ZUP1, TEX10, GPR65, NUP43, CYBA, RPS25, RBX1, FUT8, PTS, GTF2A2, RGL4, GPR68, RPL32, FHOD1, ATXN2, LNPK, KLHL24, RSRC2, STAT3, ADA, FDFT1, HELQ, HM13, ZDHHC8, ETV7, GRK5, DRAM2, MED14, NDUFA3, FCSK, POLE2, HMGCL, STAG2, STIMATE, IFRD1, USP22, SPG7, CDAN1, REPIN1, ITGB3BP, TDP1, CCT4, DERL2, LTO1, KLHL3, FARSB, RBM48, VPS13B, SURF4, FAM13A, PDP1, SIDT1, PRKAG1, BORCS7, STRN3, CASP8, BICDL1, BIRC6, CSGALNACT2, FKBP5, VCPKMT, RBM42, SAMD4B, RAD51C, ACACB, DROSHA, TMX2, HYOU1, PIP5K1C, PABPC4, FOXRED1, ELF4, PFKM, CDC45, ABHD14A, SCLT1, TFCP2, CCDC97, SFI1, SEC16A, BANP, RACGAP1, DENND1C, CEP83, ACSL6, ZNF547, MPV17, CD44, HNRNPH1, PKIG, YPEL5, AURKB, ALAS1, MADD, SNX13, PHF12, SLC43A1, NDUFB8, LARP1B, ZNF529, H6PD, APLP2, NSD2, TSN, TMC8, CCDC180, ERICH1, APOL2
